Paper: PMC10267701
Source: Rummagene, which extracts columns of genes from supplementary tables. Genes are given as human symbols even where the study used another organism, and not in the table's order.

Column: EMBJ-42-e111272-s005.xlsx-Screen_results_SSMD-Ensembl; EMBJ-42-e111272-s005.xlsx-Screen_results_SSMD-Symbol; EMBJ-42-e111272-s003.xlsx-ScreenSelection-Ensembl; EMBJ-42-e111272-s003.xlsx-ScreenSelection-Symbol; EMBJ-42-e111272-s011.xlsx-siRNA-Unnamed_1
Caption: analysis in identifying candidates with regulatory potential (Figs 5C and E, and EV5C, Dataset **EV7**)  Dataset EV7  Click here for additional data file
Genes (107): PTGER4 OGA BAZ2A DNMT1 MAX PCDHGA7 DEK CMYA5 LSS NAP1L4 ABCA7 SSC5D CHAF1B ING2 CHAF1A YEATS4 CKB KMT2A RNF20 SSRP1 KMT2D SNCA TEAD4 TRIM24 BRD7 BRCA1 MBD6 KMT2C GLI4 UBE2N YY1 PKM LPXN SETD1B RCC1 PRRG4 MSANTD3 ATN1 DNMT3B EZH2 A4GALT FOSL2 SEC16A PBK GABBR1 EP300 UBR7 UBE2T NOVA1 STEAP1 STEAP3 CHUK CBX3 MBTD1 WDHD1 SET SIRT1 FOSL1 NEGR1 ACTL6A SKA2 CHURC1 HMMR SUZ12 TGFBR1 TCF21 MFSD2A SMARCA4 BMP4 ATAD2 FBN2 KDM6B SPC25 ZZZ3 CHL1 PARP2 CARM1 TTK KDM1A ZMYND11 MSH6 ANO3 NEIL3 AQP3 LEO1 SACK1B PNMA8A BIRC3 NCF2 VRK1 TET2 PPM1G CSNK2A1 PRDM1 TMEM65 KHDRBS3 IGSF10 SATB1 ACTA2 ATM TRIM33 SNRPD3 BRD4 PHF20L1 UMPS CTR9 SAFB

Column: EMBJ-42-e111272-s006.xlsx-Tabelle1-GeneID
Caption: (II–IV) (n = 5; FDR < 0.05 and |log2(fold‐change)| > 0.5, Fig 3A, Dataset **EV4**  Dataset EV4  Click here for additional data file
Genes (590): TMTC2 KNSTRN GPX1 ADAMTSL4 MCM10 PDE6D PRRG4 ANKRD13D GINS2 PCBP2 H1-5 CDC20 CLEC3B SPC25 PSMC3IP RBBP8 RFX7 FANCM SRRM2 DSN1 DCLRE1B PTGER4 NOVA1 DAB1 CRABP2 MBD6 CSRNP3 BIRC3 GINS1 CDCA4 NUF2 CDCA2 HMMR SLC43A2 PLEKHO2 GPN3 ORC1 H1-1 MIS18A CELSR3 NREP CDC6 MTHFR BBLN LDLR IGSF10 CDC7 ANLN C8orf88 ARHGEF17 TIFA LMCD1 PLD3 HMGA2 ISYNA1 MAD2L1 CCDC18 FHDC1 H2BC5 MAPK8IP1 SNAPC4 PLXNC1 AHDC1 LEO1 RYR2 KIF14 MTBP MRTO4 FEN1 TUBD1 BDKRB2 CKS1B SKA1 POLR3F MCC UCP2 TPRKB ARHGAP17 STK17B VRK1 SEPTIN5 TTLL3 RNF144B PSMG1 PCDHGB3 UBR7 APOLD1 AZIN2 NOTCH3 PRIM1 PPARGC1B TYW3 SLF1 CYB561 ZNF707 SKA2 RFC5 CCDC138 MGME1 MXRA7 CHL1 RPA2 BUB3 BRIP1 SNCA CDC45 RAD18 KMT2D MAPK7 HSPB6 RGS11 PARPBP EXOSC9 PNMA8A BCL9L A4GALT TCF19 RRAD NOP56 RASL11B HCN3 SGO1 CYP3A7 GCFC2 FBXL7 HDIP1 BRCA1 H2BC18 MMP17 PRR12 THOC7 DNA2 LIFR ACAP3 SYVN1 ARHGAP11A PIP5KL1 TRIM66 BPGM SDC3 PA2G4 CCNK SKA3 SEMA4B BCCIP LRRC56 KMT2A SOCS1 SLC67A1 TRIM55 EFL1 CHAF1B CLSTN3 RIDA CEP97 RFC4 PBK STX16 CPAP BIRC5 MNT FBN2 FBXO32 NCAPG AQP3 ACCS NEK2 SPRY2 WDR91 FAM111B PINX1 CMC2 MED12L YEATS4 LIN9 HELZ2 EIF4E CPXM2 ZFTRAF1 BMP2 TRIP13 HMGB1 PPP2R3A RBMXL1 CORO6 DLGAP5 KIF2C IDUA DNAAF9 KNL1 AMPD3 CEP78 PLBD2 RACGAP1 ABCC1 CUL7 CD274 PTGIR SACK1D AGRN NPIPA1 GMNN METTL4 PRC1 MYL5 CENPF KREMEN1 SLC26A6 HMGCR TNS1 RAD51 PLEKHG2 KHDRBS3 MAP1LC3A WBP4 DDIAS TTK SATB1 UBE2C CENPW PCDHGA6 ADAM23 KMT2C CSPG4 ATP8B1 BCL7A SON CHAF1A CCNB1 NUDT15 TRIM36 ASAP3 RRM1 BMP4 CLSPN LYAR KIF23 KDM6B CISH GSTCD TDP1 SNRPD3 CENPE NEIL3 DNAH1 RFWD3 S1PR1 HNRNPR MPP4 IL6R WNT5B BET1L COPRS ING2 JPT2 ITPR2 RAB3IL1 SYTL2 SPDL1 DCK GPATCH11 MAP3K12 HRH1 TTC28 MYLK SZT2 FASN SCARB1 TEX30 BMAL2 SREBF2 MGMT CUTC DTL KCNE4 MLXIP TNS2 MIPEP TMPO UBE2T S100A3 NAPEPLD FGF1 CLIP3 PCDHGA4 CKAP2L POLQ MSANTD3 UBN2 LAMA3 ORC5 DMPK TIMM21 MAP1B CFAP20 ADGRL3 SOCS3 OPLAH NT5C3A STK32A H4C11 SEC16A PCDHGA2 ARL10 NCAPH NUSAP1 GRIA1 DEPDC1B PHYKPL CENPK ATAD2 LIMD1 SMC4 C4A DENND6B CHURC1 GABBR1 DNAJC15 SELENOT FIGNL1 C6orf132 H4C3 DHFR GINS3 NCEH1 DONSON FBXO5 NFAT5 EFS SACK1B GAA TMEM65 LRCH4 KIFC1 E2F1 ORC6 H2AC11 CASZ1 H2BC21 CIC APBB3 MICALL2 TFAM PRICKLE1 SERPINF1 DNAJC9 STEAP1 BCL2A1 XTBD1 SCN2B H2BC4 PTTG1 PCDHGA7 GET4 CENPL ODC1 MCM8 HYLS1 CDK1 BCL3 JAKMIP2 GINS4 DEK SMAGP TNFRSF19 NDC1 OIP5 LAMA5 C4orf46 H2AC13 MUC1 SPAG5 CCNA2 LSS COL12A1 ZNRF2 ADAMTSL1 ZWILCH CCNB2 MZT1 RRM2 LSM3 POLR2A ANKRD33B SYNGAP1 KPNA2 TRIM46 ARID5A KIF11 HSPA5 TNXB SNX33 SBNO2 SCN2A LMNB1 POC1A CLBA1 DEPDC1 TMEM106C AUNIP IL18BP MTFR2 GPATCH4 EHD2 BOK CRAMP1 CACNB1 PNPT1 CBLB CDC25A BLM UMPS ABCA7 USP1 WDHD1 KIF18A CKB PFKFB4 SERPING1 PLK4 LRP1 ANO3 LCAT SLC1A2 CDK2 CCSAP PLXND1 MELK ALCAM ZNF367 MAMDC4 FAABTP PLEKHH3 RAB5B CDCA5 SLC38A4 SGSM2 TP53I11 STEAP3 TXNDC12 CENPU CMSS1 TEPSIN NEDD4 BUB1B KIF15 ASPM PTPRS FIBCD1 SH2D5 MRE11 GEMIN6 XRCC2 CCDC34 RBL1 MAPK8IP3 LIN52 SLFN12L RAD51AP1 AURKB ECT2 BUB1 HAUS6 POLA2 CENPN RFC3 PCDHGC3 LSM11 HSPG2 PKD1 FAM216A NR2C2AP PIDD1 TNK2 POLE3 TIPIN ALS2CL BAZ2A NCF2 LENG8 RIPOR1 LPXN H2BC11 CIP2A PYCR1 ABCD2 GPR162 KIF20B SSC5D NUP88 STARD9 IL1R1 SLC2A6 SRGAP1 PIK3IP1 DIAPH3 TMEM150A CMYA5 CKAP2 ERH SLITRK6 HMGCS1 CKS2 PLEKHG1 PGGHG CEP55 CSE1L CXCL12 SHCBP1 OBI1 ESCO2 ZBED6 PLAGL1 GPR85 PTMA TOP2A NEGR1 MFSD2A USP35 STEAP4 DGKH SETD1B PLXNB1 BICRA PRMT3 HAT1 ATN1 RERE GLI4 HSF4 C1GALT1 HJURP EEIG1 HASPIN ZWINT PARP2 LRR1 DDX39B PTPN23 CFTR LYPLA1 NUP35 THRB EXOSC2 RSPO2 AKR1B10 CACYBP ADAMTS6 LPIN3 TNRC18 PCDHGA8 ITPR1 NOL4L SUV39H2 SETBP1 GNPNAT1 NDUFS6 B3GNT8 GJC2 EME2 CLCN6 PODNL1 RHBDL1 SGO2 FAM111A CENPA RFC2 ARHGEF3 SNRPD1 CCNE2 SYNPO HNRNPAB MZF1 BDH1 FIRRM MAP4 DHCR7 CTPS1 MCM4 ENTREP3 DBF4 AGT EZH2 ZNF469 HOXB3 GLI3 MAP1A CEP19 NEDD1 GGCT

Column: EMBJ-42-e111272-s006.xlsx-Tabelle1-symbol
Caption: (II–IV) (n = 5; FDR < 0.05 and |log2(fold‐change)| > 0.5, Fig 3A, Dataset **EV4**  Dataset EV4  Click here for additional data file
Genes (594): SYNGAP1 GINS1 SPC25 MAP4 PRICKLE1 STEAP3 MGME1 SON PRMT3 ADGRL3 PLK4 HMGCS1 PINX1 HCN3 AGRN ABCD2 RERE MAPK7 FEN1 RIDA PRR12 CPAP SCN2A HAT1 LPIN3 NEDD1 HDIP1 NEGR1 OIP5 HSF4 GINS2 RASL11B MAD2L1 DCLRE1B PCDHGA7 CKAP2 MUC1 WNT5B NEDD4 TMTC2 KPNA2 LENG8 EEIG1 ARHGAP17 HMGB1 TMEM150A CDCA4 H2BC11 ZFTRAF1 NAPEPLD CDC25A SUV39H2 MCC AGT METTL4 LIFR RFWD3 STEAP1 ING2 DSN1 LSS HRH1 TIPIN ORC5 UBN2 S1PR1 H2AC14 HMGCR SETD1B PIDD1 CEP97 RSPO2 DEK IDUA GPR162 MED12L SREBF2 CORO6 CCNA2 CCDC138 BLM ARHGEF17 UBE2T ACCS GINS4 BRCA1 NUP35 SRRM2 CCNB2 ANLN HNRNPR POLQ DNA2 CSPG4 NCEH1 TNS2 SATB1 VRK1 TYW3 LAMA3 RAD18 NUF2 CUTC TCF19 AURKB CPXM2 TNXB GINS3 TNK2 NOTCH3 WBP4 PCDHGA2 ASPM KMT2C POLE3 MIS18A FHDC1 H1-1 MAP1LC3A PKD1 PTPRS EXOSC9 MAPK8IP3 SMAGP DAB1 LYAR CEP19 CYB561 MGMT CCSAP CCDC18 STK17B HELZ2 SMC4 ALCAM AHDC1 SNRPD1 PLAGL1 FAM111A PIP5KL1 CENPN MZF1 PLXND1 ZNF670 KIF23 CMYA5 MCM8 KIF14 KREMEN1 A4GALT ODC1 CISH LYPLA1 CENPK BBLN LSM11 BMAL2 C1GALT1 SLC43A2 TTLL3 AMPD3 SERPINF1 GMNN NEK2 IL18BP PPP2R3A CEP78 MLXIP TRIM55 COL12A1 CDK1 GGCT CMC2 CENPA HSPA5 CBLB ANO3 CKS1B ZNRF2 MBD6 MAP1B SLC67A1 H2AC8 FAM111B H3C11 ZNF707 TRIM46 PTGIR TXNDC12 CLSPN GLI4 CIC ARHGAP11A LIN52 THOC7 STEAP4 C4A HNRNPAB MFSD2A CYP3A7 BCL2A1 KIF2C PSMC3IP RIPOR1 RFC4 ATAD2 PTMA AUNIP NOP56 H4C11 HSPG2 C4orf46 BRIP1 CENPL DBF4 CDC7 RBL1 BUB3 KIFC1 NOVA1 TMEM106C SETBP1 SRGAP1 CCDC34 ADAMTSL4 SERPING1 ARL10 USP1 CDCA5 H2BC5 NCF2 ORC6 RBBP8 MCM4 HOXB3 ITPR2 BCL7A CHL1 RGS11 H2AC11 POLR3F BUB1 RPA2 GPR85 PCDHGA8 DHCR7 GLI3 NDUFS6 SLITRK6 BUB1B FASN MIPEP RFX7 KIF20B GSTCD LMNB1 POC1A TTK SBNO2 SYVN1 NPIPA1 IL6R RRM2 CENPU CLEC3B GAA ZWINT FIBCD1 SPDL1 CELSR3 LSM3 DEPDC1B PHYKPL SKA2 ADAM23 RACGAP1 ZNF367 PIK3IP1 WDR91 BCL9L H2BC17 KHDRBS3 CRAMP1 POLR2A MYLK NUSAP1 NT5C3A TMEM65 CD274 CXCL12 SOCS1 H3C3 CFTR CASZ1 PCDHGA6 SGO1 NUDT15 TEX30 MRTO4 TTC28 TRIM66 CCNB1 PTGER4 CACNB1 HMMR DONSON PRIM1 PLXNB1 MXRA7 ANKRD33B RAB5B PGGHG RAD51 EME2 PLD3 PCDHGC3 NFAT5 AKR1B10 EZH2 DTL BPGM PRRG4 MELK GCFC2 PLEKHG1 LMCD1 CKS2 FAM216A FBN2 PLXNC1 CDK2 SNAPC4 ARHGEF3 EFS SEC16A GPATCH11 MICALL2 HMGA2 TFAM CKAP2L FIGNL1 NUP88 NOL4L SPAG5 LEO1 MMP17 ANKRD13D CLSTN3 MPP4 HYLS1 WDHD1 H1-5 ATN1 CENPW CEP55 DNAH1 SNCA YEATS4 DMPK BDH1 SGO2 ADAMTSL1 ERH MNT TMPO PTPN23 GPATCH4 DNAAF9 PNMA8A PLEKHH3 SCARB1 KNSTRN PCDHGA4 CLBA1 MTFR2 BDKRB2 PBK CDC20 SGSM2 TEPSIN FAABTP FIRRM UCP2 DLGAP5 ZNF469 APOLD1 BAZ2A AQP3 CUL7 TIMM21 SLC38A4 RYR2 BCL3 SNRPD3 MAP1A TP53I11 KIF15 PYCR1 EIF4E ADAMTS6 NDC1 KNL1 PLBD2 TPRKB BIRC5 LRR1 GPN3 CHURC1 FBXO5 DENND6B GNPNAT1 JAKMIP2 KIF11 STARD9 HASPIN ENTREP3 MAP3K12 MAPK8IP1 SZT2 ZBED6 E2F1 RAB3IL1 SLC26A6 COPRS DCK MCM10 BCCIP FBXL7 RNF144B XTBD1 ISYNA1 MZT1 CTPS1 CRABP2 SLF1 MRE11 CHAF1A KMT2A CLIP3 CLCN6 PCBP2 PTTG1 STX16 EHD2 CFAP20 ARID5A NCAPH SACK1B RAD51AP1 USP35 LDLR S100A3 DACH1 ABCA7 TNRC18 RFC2 GEMIN6 KMT2D UBE2C PARP2 CHAF1B LRRC56 CSE1L H2BC3 CIP2A GRIA1 DGKH CMSS1 PARPBP BICRA PLEKHG2 LCAT LIN9 SH2D5 SOCS3 BMP2 SCN2B GJC2 LPXN DDIAS TOP2A SDC3 CDCA2 C8orf88 OPLAH ATP8B1 DEPDC1 LIMD1 SLC1A2 CDC6 SSC5D CENPE RBMXL1 CSRNP3 SKA3 PODNL1 POLA2 EXOSC2 FGF1 FBXO32 TNFRSF19 IGSF10 H2BC18 NR2C2AP SLFN12L GABBR1 LAMA5 TIFA NREP SLC2A6 DNAJC15 KCNE4 B3GNT8 PLEKHO2 OBI1 DNAJC9 GPX1 PPARGC1B DDX39B SPRY2 NEIL3 SACK1D CACYBP CCNE2 ESCO2 BIRC3 STK32A ECT2 CDC45 H2BC14 FANCM UBR7 MAMDC4 BET1L MYL5 TNS1 ABCC1 APBB3 SHCBP1 BOK LRCH4 SYNPO RFC5 RRAD PNPT1 IL1R1 CENPF XRCC2 SEMA4B PRC1 TDP1 HAUS6 H4C3 H2AC13 RRM1 ZWILCH PCDHGB3 UMPS MSANTD3 MTHFR KDM6B ITPR1 SYTL2 PA2G4 NCAPG ACAP3 ASAP3 RFC3 THRB SNX33 DIAPH3 DHFR PDE6D CCNK C6orf132 KIF18A TUBD1 PFKFB4 CKB BMP4 HSPB6 MTBP ALS2CL TRIP13 RHBDL1 HJURP TRIM36 H2BC21 SKA1 TIMM23 ORC1 LRP1 GET4 PSMG1

Column: EMBJ-42-e111272-s014.xlsx-Correlation_analysis-Gene_Symbol
Caption: In total, 77 DEGs were associated with at least one DMR (Fig 4C, Dataset **EV5**)  Dataset EV5  Click here for additional data file
Genes (74): BRCA1 MSANTD3 GABBR1 TNK2 LSS PBK ARID5A PLEKHO2 C8orf88 NEIL3 DMPK CEP97 GPATCH11 CMYA5 DNA2 PNMA8A H2AC14 PPARGC1B BMP4 CCNE2 CACNB1 CHURC1 SBNO2 BMP2 ING2 CXCL12 NDC1 GLI4 CKB ZNF469 TYW3 H2BC17 UBE2T BET1L SPC25 BLM PRICKLE1 ZNF670 NEGR1 RGS11 H2AC8 CDCA4 PCDHGA7 KHDRBS3 H1-5 CHL1 A4GALT EZH2 STEAP3 FAM111A DEK MAP1B NOTCH3 ARHGEF17 POLA2 SEC16A PLEKHG1 LPXN STARD9 SNRPD3 NPIPA1 BUB1 HMMR AQP3 H2BC14 DNAH1 UMPS C4orf46 SKA2 RSPO2 WDHD1 SON TMEM65 RERE

Column: EMBJ-42-e111272-s014.xlsx-Correlation_analysis-Gene_ID
Caption: In total, 77 DEGs were associated with at least one DMR (Fig 4C, Dataset **EV5**)  Dataset EV5  Click here for additional data file
Genes (70): CMYA5 MAP1B STEAP3 STARD9 BMP2 CEP97 TMEM65 SON C8orf88 TYW3 PBK LSS SEC16A WDHD1 SPC25 CHURC1 PCDHGA7 CACNB1 GABBR1 NOTCH3 EZH2 SKA2 CXCL12 SBNO2 NPIPA1 SNRPD3 DMPK NEGR1 NDC1 BET1L CKB DEK C4orf46 HMMR AQP3 RGS11 BRCA1 PLEKHG1 POLA2 BMP4 LPXN PNMA8A H1-5 RSPO2 ZNF469 CCNE2 GLI4 ARHGEF17 A4GALT ING2 DNA2 UMPS KHDRBS3 GPATCH11 ARID5A BLM PLEKHO2 CHL1 RERE NEIL3 EFL1 FAM111A PPARGC1B DNAH1 BUB1 UBE2T CDCA4 PRICKLE1 TNK2 MSANTD3
